Paper: PMC6826212
Gene lists read by software from the paper's tables and supplementary files (Rummagene). Names were converted to human gene symbols, whatever the organism studied; row order is not kept.

Column: EMBJ-38-e100847-s003.docx-0-Protein
Caption: in the study of phosphohistidine‐containing proteins by Hunter and Colleagues (Fuhs et al, 2015) (**Table EV1**)  Table EV1  Click here for additional data file
Genes (14): NUMA1 HADHA PDHA1 SMC4 AP1G1 DDX39B HSPH1 RBM15 LMNB1 MCM3 TCP1 C1QBP CENPQ SLTM
